Paper: PMC12264292
Source: Rummagene, which extracts columns of genes from supplementary tables. Genes are given as human symbols even where the study used another organism, and not in the table's order.

Column: 41419_2025_Article_7860.nxml-Table_2-Factor
Genes (9): AFP ESM1 ITGBL1 PDGFB PLAUR MYH9 HSP90B1 GDF15 CLDN1
